Paper: PMC6296470
Source: Rummagene, which extracts columns of genes from supplementary tables. Genes are given as human symbols even where the study used another organism, and not in the table's order.

Column: JSP2-1-e1026.nxml--Higher_in_AF_than_NP
Caption: that for the AF cell, due to the dense cytoskeleton of the juvenile NP cells**1**  Gene array data of ion channels found to be differentially expressed in AF or NP regions of the IVD (results from a rat Affymetrix data set, adapted from Tang et al155)KCNK5KCNC3TRPV1KCNMA1Higher in NP than AFCACNA2D1
Genes (5): CACNA2D1, KCNC3, KCNK5, KCNMA1, TRPV1
